Paper: PMC10598124
Source: Rummagene, which extracts columns of genes from supplementary tables. Genes are given as human symbols even where the study used another organism, and not in the table's order.

Column: 41598_2023_Article_45183.nxml--Name
Caption: cellular components, and pathways associated with bone regeneration (BRP) and osteoporosis (OSP). For BRP, **2**  The list of 21 genes participated in the bone regeneration gathered from regeneration gene databaseGSK3BCSF3BDNFMCAMMMP2HGFPTGS2NGFMMP9HIF1AFGF2BMP7RUNX2BMP4BMP2SHHIL1BFGF18SPP1KDRTEK
Genes (21): BDNF, BMP2, BMP4, BMP7, CSF3, FGF18, FGF2, GSK3B, HGF, HIF1A, IL1B, KDR, MCAM, MMP2, MMP9, NGF, PTGS2, RUNX2, SHH, SPP1, TEK
